Paper: PMC12263527
Source: Rummagene, which extracts columns of genes from supplementary tables. Genes are given as human symbols even where the study used another organism, and not in the table's order.

Column: 262_2025_4097_MOESM1_ESM.xls-S1-Gene_symble
Genes (118): ABCB1, ABCB11, ABCB5, ABCC9, ADAM10, ADCYAP1, ADH1A, ADRA1B, ALDH9A1, ANAPC1, AP2S1, ARF6, BARD1, BDKRB2, BID, BIRC5, BLZF1, CACNB2, CASC3, CASP7, CCKBR, CD24, CD47, CD82, CDC23, CDC42, CHEK2, CP, CSTB, CTSB, CUL4A, CXCL13, CYC1, CYP11A1, CYP19A1, DCT, DICER1, DMRT1, DOK1, DOK7, DTX3L, DUSP1, EEF1A1, ELK1, ENPP1, EPCAM, ERBB2, FAM162A, FGF9, FGFR2, FGFR3, FIBP, FRS2, FTH1, FTL, FZD5, GATA4, GPBAR1, GSTP1, GTF2I, HDC, HEXA, HLA-DQA1, HOXC6, HRNR, HTR7, IGF1R, IL1RAP, ITGB1, ITGB7, IVL, KISS1R, KRT14, LDHA, MEF2A, MRPL15, MRPL21, MRPL4, MRPS30, MTDH, NANOG, NEUROD1, NOC2L, PIGR, PIK3R5, PKN2, PLCB4, POLR2K, POSTN, POU4F1, PRPF3, PSMC5, PSMD2, RAB13, RANBP1, RBM10, RHO, RIPK1, RPL26L1, RPL28, RPS10, S1PR2, SDHA, SF3A2, SF3B4, SFN, SNRPA1, TAC1, TGFBR1, TLR5, TPP2, TRIOBP, TRPC5, TSC2, TSG101, TYR, UCHL1, USF1
